Paper: PMC5517527 (part 4 of 4)
Gene lists read by software from the paper's tables and supplementary files (Rummagene). Names were converted to human gene symbols, whatever the organism studied; row order is not kept.

Column: 41598_2017_6020_MOESM2_ESM.xls-Grown_genes-Grown_genes_using_IPA
Caption: we performed a complete re-analysis on known IHFs from several siRNA screening studies. Overall, **1**  supplementary Data 1
Genes (1042): A2M ABCD2 ABCG1 ABL1 ACSL4 ACVR1B ADAM10 ADAM17 ADAM28 ADGRG1 ADGRG2 ADORA2A ADRM1 AGK AGO2 AGTR1 AHCY AHR AIMP1 AIMP2 AKAP13 AKAP8L AKIP1 AKR1B10 AKT1 ALDH18A1 ALDH3A1 ALDH3A2 ALKBH8 ALOX12 AMBP ANGPTL4 ANKMY2 ANKRD13A ANKRD13B ANKRD13D ANP32A ANP32B ANXA2 ANXA5 APC APOD APOL3 APOM APP AR ARCN1 ARF6 ARL4A ARRB1 ARRB2 ASB9 ATG12 ATG14 ATM ATP2A2 ATR ATRIP ATXN3 AUP1 AURKA AXIN1 AXIN2 AXL AZGP1 BAG1 BAG6 BANF1 BAX BBC3 BCAT1 BCL2 BCL2L1 BCL2L11 BCL2L12 BCL3 BCL9 BCL9L BCLAF1 BECN2 BICD2 BIRC2 BIRC5 BMAL1 BMI1 BMP5 BRAF BRCA1 BRD7 BST1 BST2 BTF3 BTK BTRC BUB1 BUB1B BUB3 C3AR1 CALCOCO2 CALM1 CAMK2G CAMP CAPZA1 CARMIL1 CASC3 CASP10 CASP14 CASP2 CASP3 CASP8 CASP9 CASR CAV1 CBL CBX3 CCDC88B CCL2 CCL5 CCL8 CCN1 CCNA2 CCNB1 CCND1 CCND3 CCNE1 CCNE2 CCR5 CD151 CD209 CD24 CD244 CD248 CD274 CD28 CD2BP2 CD37 CD40 CD44 CD46 CD5 CD74 CD81 CD82 CD8B CD9 CDC20 CDC37 CDCA2 CDH1 CDH5 CDK1 CDK2 CDK6 CDK7 CDK8 CDKN1A CDKN2A CEBPA CEBPB CELF1 CETN2 CFL1 CFLAR CFTR CHAF1A CHAT CHEK2 CHRM3 CHRNA3 CIAO2A CIITA CITED2 CLIP3 CLK1 CLNS1A CLRN1 CLU CNN2 CNOT6 CNOT6L CNOT7 COL18A1 COL1A1 COP1 COPB1 COPB2 COPG1 COPS5 COQ8A CR2 CRAMP1 CRAT CREB1 CREB3L1 CREBBP CRMP1 CRTC2 CSF2 CSF3 CST5 CTNNA2 CTNNB1 CTNND2 CTSB CTSG CUL4B CWC22 CXCL1 CXCL10 CXCL11 CXCL12 CXCL8 CXCL9 CXCR3 CXCR4 CYBB CYCS CYP2J2 DCP1A DDB2 DDIT3 DDX17 DDX5 DDX6 DEFA5 DERL1 DERL2 DHX16 DHX9 DICER1 DIO2 DIO3 DKK1 DNAJA2 DNAJB1 DNAJB6 DNAJC10 DNAJC6 DNAJC7 DNM1L DNM2 DPEP1 DPH5 DSE DTL DUSP1 DUSP6 DVL2 DYRK1B E2F1 E2F2 E2F4 E2F6 E2F7 E2F8 EBI3 ECT2 EDN3 EEF1A1 EEF1D EEF1G EFNA1 EGF EGFR EGR1 EI24 EIF2AK2 EIF2S1 EIF5A ELAVL1 ELF4 ELF5 ELN EN1 EN2 EP300 EPB41 EPHB3 ERAP1 ERBB2 ERCC1 ERCC2 EREG ERF ERG ESR1 ESR2 ESRRG ETFBKMT EZH2 F2R F2RL3 FADD FAF1 FAM76B FAS FASN FAT1 FBL FBXL17 FBXL19 FBXL7 FBXL8 FBXW5 FCGR2B FGB FGF10 FGF18 FGF2 FGF7 FGFR1 FKBP5 FN1 FOS FOXA1 FOXO1 FOXO4 FUS FZD1 FZD2 FZD7 GAD1 GAPDH GATD3 GCLC GCLM GCN1 GEMIN4 GH1 GJA1 GLI1 GNA11 GNAQ GPAM GPSM1 GRB2 GRK3 GRM5 GSK3B GSTP1 GTF3A H2AX H2BC21 H3C14 H4C16 HABP2 HAMP HAVCR2 HCAR2 HCAR3 HCFC1 HCK HCRTR1 HDAC1 HDAC3 HDAC6 HERC5 HGF HIF1A HIPK2 HMGA2 HMGB1 HMOX1 HNRNPA1 HNRNPA2B1 HNRNPC HNRNPD HNRNPH1 HOXD10 HPGD HPRT1 HRAS HSD17B2 HSF1 HSP90AA1 HSP90AB1 HSP90B1 HSPA1A HSPA1B HSPA4 HSPA4L HSPA5 HSPA8 HSPA9 HSPB3 HSPB6 HSPB8 HSPBP1 HSPD1 HTATIP2 HTN3 ICAM1 ID1 IDO1 IFNA1 IFNA13 IFNA2 IFNB1 IFNG IFNL1 IGF1 IGF1R IGF2BP1 IGFBP3 IGSF8 IHH IK IKBKB IKBKE IKBKG IL10 IL12B IL13 IL13RA2 IL17A IL18 IL1B IL1RN IL23A IL27 IL31RA IL32 IL5 IL6 IL7 ILF3 IMMT INS INSIG1 IPO7 IRF2BP2 IRF3 IRS1 ISG15 ITCH ITGA3 ITGA6 ITGAV ITGB1 ITGB2 ITGB3 ITGB4 IWS1 JAK1 JAK2 JUN JUNB JUP KAT2A KAT2B KAT5 KCNH2 KCTD6 KDM5A KHDRBS1 KIF20A KIF23 KITLG KLHL2 KLK2 KLK3 KMT2A KMT2E KMT5A KNL1 KRAS KRT1 KRT17 KRT19 L3MBTL1 LAMC2 LAMP1 LARGE1 LBH LBP LDLR LEP LGALS3 LILRB4 LIMS3 LIMS4 LIN52 LIN7C LOC102724594 LRMDA LRP5 LTB4R LTF LYN MACROH2A1 MAD1L1 MAD2L1 MAGEC2 MAGOH MAN1B1 MAP1LC3B MAP2K1 MAP2K4 MAP3K1 MAP3K11 MAP3K14 MAP3K20 MAP3K3 MAP3K7 MAPK1 MAPK14 MAPK3 MAPK9 MAPT MARK4 MAST4 MAT2B MAX MCM7 MCOLN3 MDM2 MDM4 MECOM MED1 MED25 MED26 MEF2C MET METTL21A MICAL1 MIGA2 MINK1 MMP1 MMP10 MMP13 MMP14 MMP2 MMP25 MMP7 MMP9 MOB1A MOB2 MRC2 MRM2 MRM3 MSH4 MSX1 MT-ATP6 MT-CO1 MT-CO3 MT-ND1 MT-ND2 MT-ND6 MTCL2 MTHFR MTOR MUC1 MUC6 MYB MYC MYCBP MYCN MYH9 MYL12A MYL9 MYO1C MYO5A MYOCD N4BP1 NACA NAPA NBN NBPF15 NCAM1 NCBP3 NCOA3 NDRG1 NFAT5 NFATC2 NFE2 NFKB1 NFKB2 NFKBIA NFYB NHERF1 NHERF2 NOCT NOS2 NOTCH1 NOX5 NPM1 NQO1 NR3C1 NR3C2 NR4A1 NR4A3 NRBF2 NRCAM NRG1 NRXN1 NSFL1C NTRK1 NUCLEOLIN NUP107 NUP133 NUP153 NUP160 NUP214 NUP37 NUP42 NUP58 NUPR1 NXT1 NXT2 OAS1 ODC1 OGA ORAI1 OS9 OSBPL1A OSM OSMR OTUB1 PA2G4 PAAF1 PACRG PAK4 PARD6A PARD6B PARP1 PARP9 PBX1 PCCA PCDH11Y PCLAF PDCD1LG2 PDCD4 PDHB PDIA3 PDPK1 PF4 PGR PIAS1 PIAS3 PIK3C3 PIK3CA PIK3R1 PIK3R4 PIM1 PIM2 PIP4P2 PKD1 PKM PKNOX1 PKP4 PLAAT4 PLAU PLAUR PLCB3 PLD1 PLG PLK1 PLSCR1 PML PMS2 PNPT1 POGZ POLDIP2 POLR1A POLR1B POLR1C POLR1D POLR2J2 POLR2J3 POLR2L POLRMT POU3F2 PPARG PPP1R13L PPP2CA PPP2R1A PRC1 PRKAR2A PRKAR2B PRKCA PRKCE PRKCI PRKDC PRKN PRL PRMT1 PRMT5 PRPF3 PRUNE1 PSEN1 PSMB1 PSMB10 PSMB8 PSMC1 PSMC2 PSMC3 PSMC4 PSMC5 PSMC6 PSMD1 PSMD10 PSMD14 PSMD2 PSMD4 PSMD5 PSMD6 PSMD8 PSMD9 PSME1 PSME2 PTEN PTGDR2 PTGER2 PTGES PTGFR PTGFRN PTGS2 PTK2 PTPA PTPN1 PTPRD PTPRE PTPRS PTX3 PUF60 PXK PYCR1 RAB1B RABL6 RAC1 RACK1 RAD23B RAD52 RAD9A RAE1 RAF1 RAG1 RALB RALGDS RANBP2 RAP1B RAPGEF2 RARA RASSF8 RB1 RB1CC1 RBM39 RBM5 RBM8A RCN1 REL RELA RELB RFFL RGS2 RHEB RHOA RIOX2 RND3 RNF149 RNF187 RNF19A RPA2 RPS16 RPS2 RPS3A RPS6KA3 RPS6KA5 RPS6KB1 RPTOR RSL1D1 RUBCN RUNX1T1 RUNX2 RUNX3 S100A6 SAA1 SACM1L SATB1 SCPEP1 SCYL1 SDF2L1 SDF4 SDK1 SEC22B SEC61A2 SELENOS SERPINA1 SERPINB9 SERPINE2 SESN1 SESN2 SESN3 SETBP1 SETDB1 SF3A1 SF3B1 SF3B3 SF3B4 SFN SFTPA2 SFTPD SGF29 SGK3 SH3GLB1 SH3KBP1 SH3PXD2B SHARPIN SHMT2 SIK2 SIRT1 SKP2 SLAMF1 SLC20A1 SLC22A4 SLC25A21 SLC26A2 SLC35G1 SLC5A5 SLC6A2 SLC6A3 SLC6A4 SLX4 SMAD2 SMAD3 SMAD4 SMAD6 SMAD7 SMARCA1 SMARCA4 SMARCAD1 SMARCB1 SMARCC1 SMARCC2 SMN1 SMN2 SMNDC1 SMO SMPD2 SMU1 SNAI1 SNAI2 SND1 SNIP1 SNRNP200 SNRPD1 SNRPD2 SNRPD3 SNRPN SNU13 SNUPN SOCS1 SOCS3 SOD2 SOX9 SP1 SP100 SP3 SPAG11B SPDEF SPHK1 SPI1 SPINT2 SPP1 SPRING1 SPTAN1 SRC SREBF1 SRF SRSF1 SRSF2 SRSF7 SRY SSB SSBP2 ST14 ST6GALNAC5 STAT1 STAT2 STAT3 STAT5B STAT6 STAU1 STIL STIM1 STK11 STOX1 STUB1 SUPT16H SUPT5H SUZ12 SYVN1 TAB3 TACC3 TADA3 TAF15 TAGLN TANK TAP2 TAPBP TARBP2 TARDBP TBX21 TCERG1 TCF4 TERF2 TERT TEX10 TFF1 TFRC TGFA TGFB1 TGFB3 TGFBR2 TGM2 THPO THRA THRAP3 THRB TIMP2 TLE5 TLR2 TLR3 TLR4 TLR9 TMED9 TMPRSS2 TNF TNFAIP3 TNFRSF10A TNFRSF1A TNFSF10 TNIK TNIP1 TNPO1 TNPO2 TOB2 TOE1 TOP2A TOPBP1 TP53 TP63 TP73 TPR TPSAB1 TPSB2 TRA TRAF1 TRAF2 TRAF3 TRAF3IP2 TRAF6 TRAF7 TRD TREM1 TRIM13 TRIM25 TRIM28 TRIM29 TRIM32 TRIM33 TRIO TRPC1 TRRAP TSG101 TSPOAP1 TSPYL2 TTC1 TUBB2A TWIST1 TXN U2AF1 UACA UBA1 UBC UBE2D2 UBE2D3 UBE2M UBL4A UBR5 UBXN4 UBXN6 UCHL5 UHRF2 ULBP3 USP11 USP14 USP2 USP33 USP54 VAMP3 VARS1 VBP1 VCAM1 VCL VDAC1 VEGFA VIM VSX1 WDR77 WEE1 WT1 WTAP WWOX XAB2 XBP1 XIAP XPA XPO1 XPO5 XRCC5 XYLT1 YAP1 YES1 YTHDC1 YWHAG YWHAH YWHAQ YWHAZ YY1 ZBED6 ZBTB16 ZDHHC2 ZEB1 ZEB2 ZFYVE1 ZIC2 ZMYND10 ZMYND11 ZNF143 ZNF180 ZNF197 ZNF217 ZNF274 ZNF420 ZNF492 ZNF554 ZNF706 ZNF77 ZNF830 ZNF98 ZRANB2

Column: 41598_2017_6020_MOESM2_ESM.xls-Grown_genes-Total_grown_genes_from_the_three_network_growing_tools
Caption: we performed a complete re-analysis on known IHFs from several siRNA screening studies. Overall, **1**  supplementary Data 1
Genes (1942): A2M AAR2 ABCC8 ABCD2 ABCE1 ABCF1 ABCF3 ABCG1 ABL1 ACADVL ACIN1 ACLY ACSL4 ACTA1 ACTB ACTG1 ACTL6A ACVR1B ADAM10 ADAM17 ADAM28 ADD1 ADGRG1 ADGRG2 ADORA2A ADRM1 ADTRP AGK AGO2 AGTR1 AHCTF1 AHCY AHNAK2 AHR AHSA1 AIMP1 AIMP2 AKAP1 AKAP11 AKAP13 AKAP19 AKAP5 AKAP7 AKAP8L AKAP9 AKIP1 AKR1B10 AKT1 AKT1S1 ALDH18A1 ALDH3A1 ALDH3A2 ALDH5A1 ALKBH8 ALOX12 ALS2 ALYREF AMBP ANAPC1 ANAPC10 ANAPC4 ANAPC5 ANAPC7 ANGPTL4 ANKMY2 ANKRD13A ANKRD13B ANKRD13D ANP32A ANP32B ANPEP ANXA2 ANXA5 AP2S1 APC APEX1 APOD APOL3 APOM APP AR ARCN1 ARF6 ARFGAP1 ARFGEF2 ARID1A ARID2 ARL2 ARL4A ARRB1 ARRB2 ASB9 ASCC2 ASF1A ASPA ATF2 ATF3 ATF6 ATG12 ATG14 ATL2 ATM ATP2A2 ATP5F1A ATP5F1B ATP5F1D ATP5MC1 ATP5MC2 ATP5MC3 ATP5PB ATP5PD ATP5PO ATP6V0A1 ATP6V0B ATP6V0C ATP6V0D2 ATP6V0E1 ATP6V1A ATP6V1B1 ATP6V1C1 ATP6V1D ATP6V1E1 ATP6V1F ATP6V1G1 ATP6V1G2 ATP6V1H ATR ATRIP ATXN3 AUP1 AURKA AXIN1 AXIN2 AXL AZGP1 B2M BACH1 BAD BAG1 BAG6 BAK1 BANF1 BAX BBC3 BCAP31 BCAS2 BCAT1 BCL2 BCL2L1 BCL2L11 BCL2L12 BCL3 BCL9 BCL9L BCLAF1 BECN1 BECN2 BICD2 BIRC2 BIRC5 BMAL1 BMI1 BMP5 BMPR1A BMS1 BNIP2 BNIP3 BRAF BRCA1 BRD7 BSG BST1 BST2 BTAF1 BTF3 BTK BTRC BUB1 BUB1B BUB3 C3AR1 CALCOCO2 CALM1 CALR CAMK2G CAMLG CAMP CAPN2 CAPN3 CAPZA1 CAPZB CARM1 CARMIL1 CASC3 CASP10 CASP14 CASP2 CASP3 CASP8 CASP9 CASR CAV1 CBFB CBL CBLB CBX3 CBX4 CCDC87 CCDC88B CCDC91 CCDC97 CCL2 CCL4 CCL5 CCL8 CCN1 CCNA2 CCNB1 CCND1 CCND2 CCND3 CCNE1 CCNE2 CCNT1 CCR5 CCT2 CCT3 CCT4 CCT5 CCT6A CCT8 CD151 CD2 CD209 CD24 CD244 CD248 CD274 CD28 CD2BP2 CD37 CD40 CD44 CD46 CD5 CD74 CD81 CD82 CD8B CD9 CDC16 CDC20 CDC23 CDC27 CDC37 CDC42 CDC7 CDC73 CDCA2 CDH1 CDH2 CDH5 CDK1 CDK17 CDK2 CDK2AP2 CDK4 CDK5 CDK5RAP2 CDK6 CDK7 CDK8 CDK9 CDKN1A CDKN1B CDKN2A CEBPA CEBPB CELF1 CERT1 CETN2 CFL1 CFL2 CFLAR CFTR CHAF1A CHAT CHEK2 CHERP CHMP4A CHMP4B CHRM3 CHRNA3 CHUK CIAO2A CIDEA CIITA CITED2 CKAP5 CLCF1 CLIP1 CLIP3 CLK1 CLK2 CLNS1A CLRN1 CLTC CLU CNN2 CNOT1 CNOT2 CNOT6 CNOT6L CNOT7 CNOT8 COG3 COG6 COG7 COIL COL18A1 COL1A1 COP1 COPA COPB1 COPB2 COPE COPG1 COPG2 COPS2 COPS3 COPS4 COPS5 COPS6 COPS7A COPS8 COPZ1 COPZ2 COQ5 COQ8A CORO1B COX5A COX7B CPS1 CPSF1 CR2 CRAMP1 CRAT CREB1 CREB3L1 CREBBP CREM CRKL CRMP1 CRNKL1 CRTAP CRTC2 CRYM CSF2 CSF3 CSN2 CSNK1A1 CSNK1E CSNK2A1 CST5 CTNNA1 CTNNA2 CTNNAL1 CTNNB1 CTNNBIP1 CTNND2 CTSB CTSG CUL1 CUL2 CUL4B CUX1 CWC22 CXCL1 CXCL10 CXCL11 CXCL12 CXCL8 CXCL9 CXCR3 CXCR4 CYBB CYCS CYLD CYP2J2 CYP2S1 CYP51A1 DAXX DCAF7 DCLRE1B DCP1A DCPH1 DDAH2 DDB1 DDB2 DDIT3 DDX17 DDX23 DDX24 DDX42 DDX46 DDX5 DDX6 DEFA5 DERL1 DERL2 DFFB DHX15 DHX16 DHX38 DHX9 DICER1 DIO2 DIO3 DIXDC1 DKK1 DLG5 DNAJA2 DNAJA4 DNAJB1 DNAJB6 DNAJC1 DNAJC10 DNAJC6 DNAJC7 DNAJC8 DNM1L DNM2 DOK5 DPEP1 DPF2 DPH5 DPM1 DRAP1 DSCC1 DSE DTL DTX2 DUSP1 DUSP6 DUT DVL2 DYNLL2 DYRK1B E2F1 E2F2 E2F4 E2F6 E2F7 E2F8 EBI3 ECPAS ECSIT ECT2 EDC4 EDN3 EEA1 EED EEF1A1 EEF1B2 EEF1D EEF1G EEF2 EFNA1 EFTUD2 EGF EGFR EGR1 EHMT2 EI24 EIF1 EIF1AX EIF1AY EIF1B EIF2AK2 EIF2AK3 EIF2S1 EIF2S2 EIF2S3 EIF3A EIF3B EIF3C EIF3CL EIF3D EIF3E EIF3F EIF3G EIF3H EIF3I EIF3J EIF3K EIF3L EIF3M EIF4A1 EIF4A2 EIF4A3 EIF4B EIF4E EIF4EBP1 EIF4G1 EIF4G3 EIF4H EIF5 EIF5A EIF5B ELAVL1 ELF3 ELF4 ELF5 ELN ELP1 ELSPBP1 EME1 EME2 EN1 EN2 ENO1 EP300 EPB41 EPHA2 EPHB2 EPHB3 EPRS1 EPS15 EPS8 EPS8L1 EPS8L2 ERAP1 ERBB2 ERC1 ERCC1 ERCC2 ERCC3 EREG ERF ERG ERG28 ERGIC2 ERH ERN1 ERRFI1 ESAM ESR1 ESR2 ESRRG ETFBKMT EXOC1 EXOSC10 EXOSC3 EXOSC4 EXOSC5 EXOSC9 EZH2 F2R F2RL3 FADD FAF1 FAM76B FAS FASN FAT1 FAU FBL FBP1 FBXL17 FBXL19 FBXL7 FBXL8 FBXW5 FBXW7 FCGR2B FEN1 FGB FGF1 FGF10 FGF18 FGF2 FGF3 FGF4 FGF6 FGF7 FGF8 FGFR1 FHL1 FKBP1A FKBP5 FN1 FNTA FOS FOSL1 FOXA1 FOXO1 FOXO3 FOXO4 FRS2 FSTL1 FTSJ1 FUS FXR1 FZD1 FZD2 FZD7 GAB1 GAB2 GAD1 GAPDH GAS6 GAS7 GATD1 GATD3 GBP1 GCLC GCLM GCN1 GDI1 GDI2 GEMIN4 GEMIN6 GFPT2 GH1 GINS1 GINS4 GJA1 GLI1 GNA11 GNAI3 GNAQ GNB1 GNRH1 GOSR1 GPAM GPATCH11 GPATCH4 GPR161 GPS1 GPSM1 GRB2 GRHPR GRK2 GRK3 GRM2 GRM5 GSK3B GSPT1 GSTP1 GTF2A1 GTF2H1 GTF3A H2AX H2BC21 H3-3A H3-4 H3C14 H4C16 HABP2 HADHB HAMP HAND1 HAT1 HAVCR2 HCAR2 HCAR3 HCFC1 HCK HCRTR1 HDAC1 HDAC3 HDAC4 HDAC6 HERC5 HES1 HGF HIC1 HIF1A HIPK2 HLCS HMGA2 HMGB1 HMGCS1 HMGXB4 HMOX1 HNRNPA1 HNRNPA2B1 HNRNPAB HNRNPC HNRNPD HNRNPF HNRNPH1 HNRNPK HNRNPU HNRNPUL1 HOXD10 HPGD HPRT1 HRAS HSD17B2 HSF1 HSP90AA1 HSP90AB1 HSP90B1 HSPA1A HSPA1B HSPA4 HSPA4L HSPA5 HSPA8 HSPA9 HSPB1 HSPB3 HSPB6 HSPB8 HSPBP1 HSPD1 HSPE1 HTATIP2 HTATSF1 HTN3 IARS1 ICAM1 ID1 IDO1 IFI27 IFI35 IFI44 IFI44L IFIT1 IFIT1B IFIT3 IFITM1 IFNA1 IFNA13 IFNA2 IFNB1 IFNG IFNL1 IGF1 IGF1R IGF2BP1 IGF2BP2 IGFBP3 IGSF8 IHH IK IKBKB IKBKE IKBKG IL10 IL12B IL12RB2 IL13 IL13RA2 IL17A IL18 IL1B IL1RN IL22RA1 IL23A IL27 IL31RA IL32 IL5 IL6 IL7 IL9 ILF2 ILF3 ILK IMMT INO80B INS INSIG1 IPO5 IPO7 IRAK2 IRAK3 IRF2BP2 IRF3 IRF7 IRF9 IRS1 IRX2 ISG15 ISG20 ISY1 ITCH ITGA3 ITGA6 ITGAV ITGB1 ITGB1BP2 ITGB2 ITGB3 ITGB4 ITK ITSN2 IWS1 JAK1 JAK2 JUN JUNB JUP KARS1 KAT2A KAT2B KAT5 KCNH2 KCNMA1 KCTD2 KCTD6 KDM5A KDM5D KEAP1 KHDRBS1 KHSRP KIF13B KIF20A KIF20B KIF23 KIF4A KIR2DL4 KIT KITLG KLHL2 KLK13 KLK2 KLK3 KMT2A KMT2E KMT5A KNL1 KPNA1 KPNA6 KPNB1 KRAS KRT1 KRT17 KRT19 KRT5 KRTAP16-1 L3MBTL1 LAMC2 LAMC3 LAMP1 LARGE1 LARS1 LBH LBP LCAT LCP2 LDB3 LDLR LEF1 LEP LGALS3 LHX4 LILRB4 LIMS3 LIMS4 LIN52 LIN7C LMNB2 LOC102724594 LRMDA LRP5 LRP6 LSM1 LSM2 LSM3 LSM4 LSM5 LSM6 LSM7 LTB4R LTF LUC7L LY6E LYN MACROH2A1 MAD1L1 MAD2L1 MAD2L2 MAFB MAFF MAFG MAFK MAGEC2 MAGOH MAN1B1 MAP1LC3B MAP2K1 MAP2K4 MAP2K6 MAP3K1 MAP3K11 MAP3K14 MAP3K20 MAP3K3 MAP3K7 MAPK1 MAPK10 MAPK14 MAPK3 MAPK7 MAPK8 MAPK9 MAPKAP1 MAPRE1 MAPT MARK4 MAST2 MAST4 MAT2B MAVS MAX MAZ MBD3 MCM2 MCM3 MCM4 MCM6 MCM7 MCMBP MCOLN3 MDM2 MDM4 MECOM MECR MED1 MED10 MED12 MED18 MED21 MED22 MED24 MED25 MED26 MED7 MEF2C MET METTL21A MFAP1 MICAL1 MIGA1 MIGA2 MINK1 MLEC MLF1 MLH1 MLST8 MMP1 MMP10 MMP13 MMP14 MMP2 MMP25 MMP7 MMP9 MOB1A MOB1B MOB2 MRC2 MRM2 MRM3 MRPL3 MRPL48 MRPS10 MRPS11 MRPS7 MSH2 MSH4 MSX1 MT-ATP6 MT-CO1 MT-CO3 MT-ND1 MT-ND2 MT-ND6 MTCL2 MTHFD1 MTHFR MTOR MTPN MUC1 MUC6 MUS81 MVK MX1 MYB MYC MYCBP MYCN MYH9 MYL12A MYL9 MYO1C MYO5A MYOCD N4BP1 NAA10 NAA38 NACA NAGA NAGK NAP1L1 NAPA NATD1 NBN NBPF15 NCAM1 NCBP2 NCBP3 NCOA3 NCOR1 NDRG1 NDUFA13 NDUFA2 NDUFS2 NDUFS3 NDUFS7 NDUFV1 NDUFV2 NECAP2 NEDD4L NFAT5 NFATC2 NFE2 NFKB1 NFKB2 NFKBIA NFKBIE NFYB NHERF1 NHERF2 NMI NOA1 NOCT NONO NOP10 NOP56 NOS2 NOS3 NOTCH1 NOX5 NPLOC4 NPM1 NPY2R NQO1 NR2C2 NR3C1 NR3C2 NR4A1 NR4A3 NRBF2 NRCAM NRG1 NRXN1 NSF NSFL1C NTRK1 NTS NUCLEOLIN NUFIP1 NUP107 NUP133 NUP153 NUP160 NUP214 NUP37 NUP42 NUP50 NUP58 NUP62 NUP85 NUP93 NUP98 NUPR1 NUTF2 NXF2 NXF2B NXPE4 NXT1 NXT2 OAS1 OAS2 OASL ODC1 OGA OPTN ORAI1 OS9 OSBPL1A OSM OSMR OTUB1 OXSR1 P3H1 PA2G4 PAAF1 PABPC1 PACRG PAF1 PAICS PAK2 PAK4 PALM2AKAP2 PAM16 PARD6A PARD6B PARK7 PARP1 PARP9 PBX1 PCBP1 PCCA PCDH11Y PCGF3 PCGF5 PCGF6 PCLAF PCNA PCSK7 PDCD1LG2 PDCD4 PDE4DIP PDHA1 PDHB PDIA3 PDIA4 PDPK1 PER1 PF4 PFDN4 PFDN5 PFKL PGK1 PGLS PGR PHB1 PHF5A PHKG2 PHLPP1 PIAS1 PIAS3 PIDD1 PIGK PIK3C3 PIK3CA PIK3R1 PIK3R4 PIM1 PIM2 PIP4P2 PITPNA PKD1 PKM PKN1 PKNOX1 PKP4 PLAAT4 PLAU PLAUR PLCB3 PLCG1 PLD1 PLG PLK1 PLP1 PLRG1 PLSCR1 PML PMS2 PNKD PNPT1 POGZ POLA2 POLD2 POLDIP2 POLDIP3 POLH POLR1A POLR1B POLR1C POLR1D POLR2A POLR2B POLR2C POLR2E POLR2G POLR2H POLR2J2 POLR2J3 POLR2K POLR2L POLRMT POM121 POU3F2 PPA2 PPARG PPID PPIE PPP1CC PPP1R12A PPP1R13L PPP1R14B PPP2CA PPP2R1A PPP5C PRC1 PRCC PRDM1 PRIM1 PRKAA1 PRKACB PRKACG PRKAR1B PRKAR2A PRKAR2B PRKCA PRKCE PRKCI PRKDC PRKN PRL PRMT1 PRMT3 PRMT5 PRPF19 PRPF3 PRPF4 PRPF6 PRPF8 PRRC2A PRSS16 PRSS23 PRUNE1 PSEN1 PSMA1 PSMA2 PSMA3 PSMA4 PSMA5 PSMA6 PSMA7 PSMA8 PSMB1 PSMB10 PSMB2 PSMB3 PSMB4 PSMB5 PSMB6 PSMB7 PSMB8 PSMC1 PSMC2 PSMC3 PSMC4 PSMC5 PSMC6 PSMD1 PSMD10 PSMD11 PSMD12 PSMD13 PSMD14 PSMD2 PSMD3 PSMD4 PSMD5 PSMD6 PSMD7 PSMD8 PSMD9 PSME1 PSME2 PSME4 PTBP1 PTEN PTGDR2 PTGER2 PTGES PTGES3 PTGFR PTGFRN PTGS2 PTK2 PTMS PTPA PTPN1 PTPN11 PTPN12 PTPN6 PTPRD PTPRE PTPRS PTX3 PUF60 PXK PYCR1 PYCR3 RAB11B RAB13 RAB1B RAB5A RABEP1 RABGAP1 RABGEF1 RABL6 RAC1 RACK1 RAD18 RAD23A RAD23B RAD51 RAD52 RAD9A RAE1 RAF1 RAG1 RAI1 RALB RALBP1 RALGDS RAN RANBP1 RANBP2 RANGAP1 RAP1B RAPGEF2 RAPGEF3 RARA RARS1 RASIP1 RASSF8 RB1 RB1CC1 RBM10 RBM17 RBM25 RBM39 RBM5 RBM7 RBM8A RBMX RBMX2 RBSN RCN1 REL RELA RELB REX1BD RFC3 RFFL RGS2 RHEB RHEBL1 RHOA RICTOR RIOK2 RIOX2 RND3 RNF111 RNF113A RNF149 RNF187 RNF19A RNF2 RNF31 RNF41 RPA2 RPIA RPL10 RPL10A RPL11 RPL12 RPL13 RPL13A RPL14 RPL15 RPL17 RPL17-C18orf32 RPL18 RPL18A RPL19 RPL21 RPL22 RPL23 RPL23A RPL24 RPL26 RPL27 RPL27A RPL28 RPL29 RPL3 RPL30 RPL31 RPL32 RPL34 RPL35 RPL35A RPL36 RPL36A RPL37 RPL37A RPL38 RPL4 RPL41 RPL5 RPL6 RPL7 RPL7A RPL8 RPL9 RPLP0 RPLP1 RPLP2 RPN2 RPS10 RPS11 RPS12 RPS13 RPS14 RPS15 RPS15A RPS16 RPS17 RPS18 RPS19 RPS2 RPS20 RPS21 RPS23 RPS24 RPS25 RPS26 RPS27 RPS27A RPS28 RPS29 RPS3 RPS3A RPS4X RPS4Y1 RPS4Y2 RPS5 RPS6 RPS6KA1 RPS6KA3 RPS6KA5 RPS6KB1 RPS7 RPS8 RPS9 RPSA RPTOR RSAD2 RSL1D1 RTKN2 RUBCN RUNX1T1 RUNX2 RUNX3 RUVBL1 RUVBL2 RYBP S100A6 SAA1 SACM1L SAP18 SART1 SART3 SATB1 SAV1 SCFD1 SCPEP1 SCYL1 SDF2L1 SDF4 SDK1 SEC13 SEC22B SEC61A1 SEC61A2 SEC63 SEH1L SELE SELENOS SELP SEMG2 SENP1 SERBP1 SERPINA1 SERPINB2 SERPINB9 SERPINE1 SERPINE2 SERPINH1 SERTAD4 SESN1 SESN2 SESN3 SETBP1 SETDB1 SF1 SF3A1 SF3A2 SF3A3 SF3B1 SF3B2 SF3B3 SF3B4 SF3B5 SF3B6 SFN SFTPA2 SFTPD SGF29 SGK3 SGTA SH2B1 SH3GLB1 SH3KBP1 SH3PXD2B SHARPIN SHC1 SHMT2 SIGMAR1 SIK2 SIPA1L3 SIRPA SIRT1 SKIC2 SKIC8 SKP1 SKP2 SLAMF1 SLC1A1 SLC1A2 SLC1A4 SLC1A5 SLC1A6 SLC1A7 SLC20A1 SLC22A4 SLC25A10 SLC25A21 SLC25A6 SLC26A2 SLC2A4 SLC35G1 SLC5A5 SLC6A2 SLC6A3 SLC6A4 SLX4 SMAD2 SMAD3 SMAD4 SMAD6 SMAD7 SMARCA1 SMARCA2 SMARCA4 SMARCAD1 SMARCB1 SMARCC1 SMARCC2 SMARCD1 SMARCD2 SMN1 SMN2 SMNDC1 SMO SMPD2 SMU1 SNAI1 SNAI2 SNAPIN SND1 SNF8 SNIP1 SNRNP200 SNRNP40 SNRNP70 SNRPA SNRPB SNRPB2 SNRPC SNRPD1 SNRPD2 SNRPD3 SNRPE SNRPF SNRPG SNRPN SNU13 SNUPN SNW1 SOCS1 SOCS3 SOD1 SOD2 SON SOS1 SOX9 SP1 SP100 SP110 SP3 SPAG11B SPDEF SPG21 SPHK1 SPHK2 SPI1 SPINT2 SPP1 SPRING1 SPTAN1 SPTBN4 SRBD1 SRC SREBF1 SRF SRI SRRM1 SRRM2 SRSF1 SRSF10 SRSF2 SRSF4 SRSF5 SRSF7 SRSF9 SRY SSB SSBP2 SSH1 SSPN SSR1 ST14 ST6GALNAC5 STAR STAT1 STAT2 STAT3 STAT5A STAT5B STAT6 STAU1 STEEP1 STIL STIM1 STIP1 STK11 STK24 STK25 STK3 STK38 STOX1 STUB1 STX11 STX1A STX8 SUCLA2 SUGT1 SUMO1 SUPT16H SUPT3H SUPT5H SUZ12 SYVN1 TAAR1 TAB3 TACC3 TADA3 TAF1 TAF10 TAF11 TAF15 TAF4 TAF5 TAF6 TAF7 TAF8 TAF9 TAGLN TANK TAP2 TAPBP TARBP2 TARDBP TARS1 TBC1D4 TBCD TBCE TBKBP1 TBX21 TCAP TCERG1 TCF4 TCF7L2 TCP1 TCP11L1 TEC TELO2 TERF2 TERT TEX10 TFAP2D TFF1 TFG TFRC TG TGFA TGFB1 TGFB3 TGFBR1 TGFBR2 TGM2 TGS1 THBS1 THOC1 THOC2 THOC3 THOC5 THPO THRA THRAP3 THRB TIAL1 TIMP2 TLE5 TLK2 TLR2 TLR3 TLR4 TLR9 TM9SF4 TMED9 TMEM41B TMEM51 TMPRSS2 TNF TNFAIP3 TNFRSF10A TNFRSF1A TNFRSF9 TNFSF10 TNFSF18 TNIK TNIP1 TNPO1 TNPO2 TOB2 TOE1 TOMM20 TOMM22 TOP2A TOPBP1 TP53 TP63 TP73 TPR TPSAB1 TPSB2 TPST1 TPT1 TRA TRAF1 TRAF2 TRAF3 TRAF3IP2 TRAF6 TRAF7 TRD TREM1 TRIM13 TRIM21 TRIM22 TRIM25 TRIM28 TRIM29 TRIM32 TRIM33 TRIO TRMT6 TRPC1 TRRAP TSC2 TSG101 TSPO TSPOAP1 TSPYL2 TTC1 TTC14 TTC33 TTC38 TTN TUBA1B TUBB2A TUBB4B TUFM TWIST1 TXN TXNDC12 TXNL1 U2AF1 U2SURP UACA UBA1 UBA2 UBA3 UBA7 UBC UBE2D1 UBE2D2 UBE2D3 UBE2I UBE2L6 UBE2M UBE2N UBE4B UBL4A UBLCP1 UBR5 UBTF UBXN4 UBXN6 UCHL5 UFD1 UHRF2 ULBP3 ULK1 ULK2 UPF1 UPF2 UPF3A UPF3B UQCRC1 UQCRFS1 USO1 USP11 USP14 USP2 USP33 USP46 USP54 USP7 USP9Y USPL1 UXS1 VAMP3 VAPA VAPB VARS1 VBP1 VCAM1 VCL VDAC1 VEGFA VIM VPS18 VPS33A VPS41 VPS45 VSX1 WASF2 WASL WDR3 WDR43 WDR45B WDR6 WDR77 WDR83 WEE1 WIPF1 WNK1 WNT16 WRAP53 WRNIP1 WT1 WTAP WWOX XAB2 XBP1 XIAP XPA XPO1 XPO5 XRCC5 XRCC6 XYLT1 YAP1 YARS1 YBX1 YES1 YIF1B YME1L1 YTHDC1 YWHAE YWHAG YWHAH YWHAQ YWHAZ YY1 ZBED6 ZBTB16 ZBTB17 ZCCHC10 ZDHHC18 ZDHHC2 ZEB1 ZEB2 ZFAND1 ZFYVE1 ZIC2 ZMYND10 ZMYND11 ZNF143 ZNF148 ZNF180 ZNF197 ZNF2 ZNF207 ZNF217 ZNF274 ZNF420 ZNF45 ZNF492 ZNF554 ZNF706 ZNF77 ZNF830 ZNF98 ZNHIT6 ZRANB2

Column: 41598_2017_6020_MOESM4_ESM.xls-List_of_FDA_approved_drugs-Unnamed_1; 41598_2017_6020_MOESM4_ESM.xls-List_of_host_targets-Known_host_factors_targeted_by_drugs
Caption: on newly identified candidate host targets from network growing (Fig. S4a,b and Supplementary Data **3**)  supplementary Data 3
Genes (147): ABCC6 ACACA ADCY7 ADRA1B AKT1 APP AQP4 ASAH1 ATP2C1 AXL BAG3 BCL2 CA13 CACNA1A CAMK1 CAMK2B CAMK2G CDK1 CDK4 CDKN1A CHRM1 CHUK CLK1 CNGB1 CRHR1 CSK CSNK1A1 CTSD CTSG CYC1 CYP17A1 CYP2J2 DAPK2 DAPK3 DCLK2 DIO1 DNMT1 DPYD DYRK1A DYRK1B EGFR EIF2AK2 EIF2AK3 EPHA4 EPHA6 EPHA7 EPHB4 ERBB4 FASN FGFR1 FGFR2 FGFR4 FKBP5 FKBP8 FKBP9 FLT3 FLT4 FNTB FRK G6PD GRIN2C GSK3A GSK3B GSR HIPK1 HIPK2 HIPK3 HMGCR HPGD HSPA8 HTR2A HTR7 ICAM1 IL1A IRAK1 JAK1 JAK2 KCNJ11 KCNJ12 KCNJ3 KCNK12 KCNK17 KCNMA1 KRAS LACTB LIMK1 LTK MAP2K2 MAP2K3 MAP2K5 MAP3K11 MAPK13 MDM2 MERTK MST1R NEK1 NEK9 NEU1 NFKB1 NFKBIA NTRK1 NTRK2 P2RY12 PEPD PGD PIK3C3 PIK3CB PIK3CD PKD1 PLA1A PLAU POLA1 PRKCA PRKCD PRKCI PSMB1 PSMB2 PSMD1 PSMD2 PTAFR PTGER2 RACGAP1 RET RETN ROCK1 RPS6KA4 RPS6KA5 SCN3A SCN8A SCNN1D SCNN1G SGK1 SLC16A1 SLC1A3 SLC22A6 SLC2A1 SYK TBK1 TGFBR1 TK2 TLK1 TNK2 TUBB3 TXK UGT2B15 UNG VEGFB

Column: 41598_2017_6020_MOESM4_ESM.xls-List_of_FDA_approved_drugs-Unnamed_5; 41598_2017_6020_MOESM4_ESM.xls-List_of_host_targets-New_host_factors_targeted_by_drugs
Caption: on newly identified candidate host targets from network growing (Fig. S4a,b and Supplementary Data **3**)  supplementary Data 3
Genes (71): ABL1 AGTR1 ALDH5A1 AR ATP5F1D ATR BAX BCL2L1 BIRC5 BRAF CASP9 CCNB1 CDK2 CDK6 CSNK1E ERBB2 ESR1 FGF1 FGF2 FKBP1A FNTA GAPDH GRK2 HDAC6 HIF1A HMOX1 IFNG IGF1R LYN MAP2K1 MAP2K4 MAP2K6 MAPK10 MAPK14 MAPK3 MAPK8 MAPK9 MAPKAP1 NOS2 NR3C1 PARP1 PGR PHKG2 PIK3CA PIM1 PLD1 POLA2 POLD2 PPARG PRKCE PRKDC PTK2 PTPN1 RAC1 RAF1 RB1 RELA RIOK2 SIRT1 SOD1 SRC STAT5A TERT TGFB1 TGM2 TIMP2 TLR9 TNIK TOP2A USP11 YES1

Column: 41598_2017_6020_MOESM4_ESM.xls-List_of_host_targets-All_host_targets_targeted_by_drugs
Caption: on newly identified candidate host targets from network growing (Fig. S4a,b and Supplementary Data **3**)  supplementary Data 3
Genes (218): ABCC6 ABL1 ACACA ADCY7 ADRA1B AGTR1 AKT1 ALDH5A1 APP AQP4 AR ASAH1 ATP2C1 ATP5F1D ATR AXL BAG3 BAX BCL2 BCL2L1 BIRC5 BRAF CA13 CACNA1A CAMK1 CAMK2B CAMK2G CASP9 CCNB1 CDK1 CDK2 CDK4 CDK6 CDKN1A CHRM1 CHUK CLK1 CNGB1 CRHR1 CSK CSNK1A1 CSNK1E CTSD CTSG CYC1 CYP17A1 CYP2J2 DAPK2 DAPK3 DCLK2 DIO1 DNMT1 DPYD DYRK1A DYRK1B EGFR EIF2AK2 EIF2AK3 EPHA4 EPHA6 EPHA7 EPHB4 ERBB2 ERBB4 ESR1 FASN FGF1 FGF2 FGFR1 FGFR2 FGFR4 FKBP1A FKBP5 FKBP8 FKBP9 FLT3 FLT4 FNTA FNTB FRK G6PD GAPDH GRIN2C GRK2 GSK3A GSK3B GSR HDAC6 HIF1A HIPK1 HIPK2 HIPK3 HMGCR HMOX1 HPGD HSPA8 HTR2A HTR7 ICAM1 IFNG IGF1R IL1A IRAK1 JAK1 JAK2 KCNJ11 KCNJ12 KCNJ3 KCNK12 KCNK17 KCNMA1 KRAS LACTB LIMK1 LTK LYN MAP2K1 MAP2K2 MAP2K3 MAP2K4 MAP2K5 MAP2K6 MAP3K11 MAPK10 MAPK13 MAPK14 MAPK3 MAPK8 MAPK9 MAPKAP1 MDM2 MERTK MST1R NEK1 NEK9 NEU1 NFKB1 NFKBIA NOS2 NR3C1 NTRK1 NTRK2 P2RY12 PARP1 PEPD PGD PGR PHKG2 PIK3C3 PIK3CA PIK3CB PIK3CD PIM1 PKD1 PLA1A PLAU PLD1 POLA1 POLA2 POLD2 PPARG PRKCA PRKCD PRKCE PRKCI PRKDC PSMB1 PSMB2 PSMD1 PSMD2 PTAFR PTGER2 PTK2 PTPN1 RAC1 RACGAP1 RAF1 RB1 RELA RET RETN RIOK2 ROCK1 RPS6KA4 RPS6KA5 SCN3A SCN8A SCNN1D SCNN1G SGK1 SIRT1 SLC16A1 SLC1A3 SLC22A6 SLC2A1 SOD1 SRC STAT5A SYK TBK1 TERT TGFB1 TGFBR1 TGM2 TIMP2 TK2 TLK1 TLR9 TNIK TNK2 TOP2A TUBB3 TXK UGT2B15 UNG USP11 VEGFB YES1
